Paper: PMC3183095
Gene lists read by software from the paper's tables and supplementary files (Rummagene). Names were converted to human gene symbols, whatever the organism studied; row order is not kept.

Column: v1.xml-Table_1-gene
Genes (22): H4C11, EHHADH, ALDOA, HADHA, PRDX2, HBE1, ACSL5, ACAA1, FTL, RPL12, ALDH1A1, PSMD11, ALDH9A1, RPL7A, RPS14, RPLP0, HDLBP, RPS13, PPIB, PDIA6, HYOU1, BHMT

Column: v1.xml-Table_2-gene
Genes (19): NNT, RIDA, CPS1, UGP2, ATP5F1A, PHB2, HAO1, ACAA2, CAND1, CTH, ACO1, MAT1A, FH, PGD, FASN, ACADL, DECR1, ALDH6A1, PRDX6
